Paper: PMC12467009
Gene lists read by software from the paper's tables and supplementary files (Rummagene). Names were converted to human gene symbols, whatever the organism studied; row order is not kept.

Column: biomedicines-13-02195.nxml-Table_1-Self-Reported_Level_of_Injury
Genes (7): C5, SLC25A5, CD4, C7, C6, C3, C4A
